Paper: PMC9405439
Gene lists read by software from the paper's tables and supplementary files (Rummagene). Names were converted to human gene symbols, whatever the organism studied; row order is not kept.

Column: biology-11-01151.nxml--miRNA-Target_Enrichment_Results
Caption: two interactions of gene-miRNAs, we retrieved 55 genes significantly associated with those miRNA markers (**Table 1**)  Gene targets significantly associated with the 21 miRNA markers candidates for the in silico analysisGenePTENATP1A1CITGATA3GIT2MYCPPP1R2RGS5STAT3TKTCAMKVCCL8PDS5BCTC1COL4A2HES1CPEB4KIAA1671LDHBCNOT1CSAG1ESR1FUKMCM3P2RX7PFDN2PIK3CGPSMC3WDR77PPARDKCTD5TET2APCCPEB2FAUGPD1LIRAK1PHBSCAF8VMACHMGCRHECTD1TBC1D16TUT1ABCB9CDH1DUSP5IL6INPP5AKIF20ANEK6PDE4BSOCS6UBE2R2ZNF618
Genes (45): SCAF8, CPEB2, CDH1, COL4A2, PSMC3, LDHB, P2RX7, CAMKV, ABCB9, MCM3, TBC1D16, CTC1, PDS5B, CNOT1, IRAK1, WDR77, PHB1, INPP5A, CPEB4, HMGCR, IL6, HECTD1, NEK6, KIAA1671, TUT1, PFDN2, CCL8, GPD1L, SOCS6, ZNF618, DUSP5, HES1, FCSK, PIK3CG, CSAG1, UBE2R2, KCTD5, PPARD, TET2, ESR1, KIF20A, FAU, PDE4B, VMAC, APC
